Paper: PMC9805009
Source: Rummagene, which extracts columns of genes from supplementary tables. Genes are given as human symbols even where the study used another organism, and not in the table's order.

Column: JON-32-1121.nxml--Unnamed_0; JON-32-1121.nxml--Velocity_encoding_2_cm_second; JON-32-1121.nxml--Nonstenotic_segments
Caption: for the amplitude at C3 only (0.10 ± 0.27 cm/second; p = .049; Table **5**)  Amplitude values of axial and sagittal measurements, ICCs, and Bland‐Altman coefficients in each cervical segment in stenotic and nonstenotic segmentsSegmentC2C3C4C5C6
Genes (5): C2, C3, C4A, C5, C6
